Paper: PMC8749467
Source: Rummagene, which extracts columns of genes from supplementary tables. Genes are given as human symbols even where the study used another organism, and not in the table's order.

Column: EMMM-14-e14296.nxml--DiscoveRx_gene_symbol
Caption: a panel of 468 kinases and mutants (Eurofins DiscoverX Corporation, San Diego, CA) (Fig **1**)  K d’s of kinase hits for XMU‐MP‐5 with ctrl% ≤ 10%ALKALK(C1156Y)ALK(L1196M)CDC2L5EGFR(T790M)FERIGF1RINSRINSRRLTK
Genes (7): ALK INSR CDK13 INSRR IGF1R FER LTK
